Gene lists read by software from the paper's tables and supplementary files (Rummagene). Names were converted to human gene symbols, whatever the organism studied; row order is not kept.

Genes (1260): IGFBP7, LILRB2, BEX2, TOB1, MSRB3, AXL, TNFRSF13C, BACE2, HERPUD1, RGPD5, RPL14, SAMSN1, RRBP1, LMO4, WNT10A, SPON1, NFKBIZ, TUBA1C, CCL3, TNFRSF4, EVL, IGSF6, RAB37, CD3G, PFKFB2, PYHIN1, GPM6B, GCC2, UBE2J1, TBC1D8, CPXM1, SPRY1, FBP1, C1QTNF4, ZNF703, TNFSF10, NCOR2, SLFN13, LDHA, CD79B, DUSP4, CPVL, LMAN1, BHLHE40, DDIT4, KLF10, BATF3, NASP, MCM7, S100A10, HOXA9, NEIL1, CEP128, CD226, CDH23, TMEM8B, TRIM58, LHFPL2, CD96, PPIA, SPTBN1, SPN, QPCT, CD3D, TSC22D3, NKG7, FABP5, CDCA7, CTSZ, HMGN2, CMPK2, OCIAD2, CCDC186, SIDT2, RAB27B, KIT, NOP58, DBI, EMID1, PHF19, GPAT3, TAP1, VOPP1, SMPD3, RASGEF1B, LILRB1, PKIB, DUT, SYTL1, ASPH, BEX4, MARCKSL1, SAMD3, NDRG2, SDK2, NPDC1, NUCB2, TAGLN2, MINPP1, IDH2, MPIG6B, MYL9, CBLB, PRDX2, PTCRA, XCR1, SMIM3, RPA3, P2RY14, HELLS, HNRNPA1, DMTN, HSPE1, CALHM6, RGS19, IL1B, YBX3, SIGLEC10, EEF1B2, CLNK, APMAP, CD1D, LDLRAD4, PDZD8, CYCS, N4BP2L1, KLRG1, SEL1L3, TRAF4, MMP23B, MAGED2, TGFBR3, GMPR, SPCS2, IRF4, ST8SIA6, SLC40A1, LIMA1, SUSD3, CUX2, CENPF, RORA, NCF1, GRAP2, CHST12, PTGDS, CACNA2D3, SNX3, AHI1, TENT5A, SCAMP5, HIP1, TCL1A, MDK, SYTL3, C1QA, VPS53, FCRL6, PTPN4, GABARAPL1, C5AR2, TNFRSF18, IFIT1, LRBA, SPCS1, CD22, SELL, TC2N, ZSCAN18, CLIC2, S1PR1, LLGL2, CD8A, KLF6, HNRNPAB, LMNA, FCRLA, GATA3, RUNX3, HLA-DRB1, HAVCR2, DTHD1, CALR, STAT1, TCTN3, BEND6, CLU, C3orf80, IFI44L, PLK2, CYP46A1, EPHB1, CFD, MPPED2, SATB1, ALDH1A1, HLA-DQA1, AZIN2, SUB1, KLF3, NUCKS1, KIF20B, COBLL1, HSPA8, MATK, SMC2, RPS5, CAPG, PMP22, RAMP1, DPPA4, SYNE1, LY6E, CRYGD, NABP1, CLN8, PRF1, TRAT1, CD36, NCR3, ITGA4, NOTCH4, LAP3, ODF2L, HMGB2, CA8, OPTN, TCEAL9, BZW2, LTB, HSPB1, CDT1, MT2A, STAT4, CD3E, MS4A2, SNX18, TBX21, KLRF1, PPM1G, CHI3L2, TUBB, PRR5, GAMT, IMPDH2, FMNL3, RGS1, ACAP1, CCL3L1, PEA15, PECAM1, ETS2, GBP4, PIK3R1, LGMN, NYNRIN, MT1G, ACSM3, EEF1E1, OASL, ZNF385D, TNFRSF21, VIPR2, S100A12, TCF7L2, RACK1, RUBCNL, TSPAN33, CLIC3, MINDY4B, TIPARP, PPP1R14B, CAMK1, NIBAN3, BSPRY, ETS1, PDIA4, FOSB, CTSV, SLC2A6, FKBP1B, NR4A3, SIGLEC6, SMIM24, NUCLEOLIN, IKZF2, XCL1, CYP2E1, BCL6, NRGN, S100A8, WARS1, DOCK5, NREP, SMC4, COTL1, CD247, ST6GALNAC4, HSPD1, RNASET2, SDF2L1, FCRL3, HPGD, MMD, ADGRG6, TUBA1A, LYL1, TAL1, REPIN1, CADM1, H3C10, MCM4, FAM107B, SLC35F3, SLAMF8, RGS10, AIF1, LYZ, SEC14L1, GBP5, RRM2, ERN1, CES1, BLNK, KRT5, FKBP11, SNRPN, TMEM14C, HLA-DQB1, CITED2, TMEM273, MT1X, MAFF, OFD1, BANK1, KLRC2, SVIP, RALGPS2, RPSA, INPP4B, RAN, TCOF1, SEC61B, CCNH, KIR2DL3, CDC25B, HMGB1, GPRIN3, ITK, ZNF891, SEPTIN1, PRDM1, S1PR4, TAGLN, DEPTOR, H2AC6, H4C3, ITGB1, MARCHF9, PDIA6, PLAAT4, PHTF2, CYFIP2, RPS19, STMN1, IFRD1, ITM2C, PLP2, PTPN6, RNF144B, INSIG1, GUCY1A1, APP, CXCR3, CMTM5, PCNX4, CYP1B1, ISG15, ACY3, HPGDS, SSBP2, ZBP1, RABGAP1L, PSIP1, CEMIP2, PLAC8, F13A1, RFLNB, LY86, ARID5B, TCF4, VEGFA, SEMA7A, TIGIT, ADAM19, ZFP36L2, CKS1B, CEP70, CAMK2D, BCL11A, KLF1, GPX7, LGALS3BP, VIM, PBX1, LILRB4, ZNF331, CYTL1, PCNA, CD81, POU2AF1, CLEC2D, MYCT1, C1QB, FCGR3A, DIPK1B, SYNE2, CAMK1D, ZAP70, OAS2, ZFAT, NPC2, CPNE3, TREM1, NME1, MS4A7, CLEC4C, HLA-DPA1, H2AX, LCK, UTRN, CRYM, EREG, LYN, TAF9, APBA2, OPN3, IKZF3, H2AZ1, AMD1, ITGA2B, RANBP1, APOBEC3G, TNFRSF17, GUCY1B1, RPS2, RUNX2, NFKBID, RPL7A, ARHGAP5, FCHSD2, CDKN1A, PLEKHA5, FGFBP2, POU2F2, IFI44, HINT1, PID1, MYC, NEURL1, LILRA4, RIC3, IDO1, NET1, PAWR, ATF7IP2, ZBTB16, MCM3, SPIB, BTG2, TBC1D4, IFI30, CD320, TLE1, TRIB2, PDLIM1, TYMS, SAMD9L, PACSIN1, SPOCK2, FCER1G, SLC38A1, C1orf56, MYADM, ANXA1, SNX9, JUN, HBD, CLEC9A, JPT1, C1orf21, NAV1, OSTC, SOX4, LYAR, HLA-DPB1, MAT2A, BASP1, BCL2, S100A9, TTC38, MYB, CIITA, RETN, PON2, TNIK, RRM1, TUBA1B, HIGD1A, SMIM5, CD2, CMC1, NRIP1, KDM5B, RPS3, ENPP1, RAB13, CD38, PDE4D, MANF, PRMT9, RASD1, C12orf75, TSC22D1, EAF2, NIBAN1, JCHAIN, MAGEF1, ZNRF1, ADAM33, SLC31A2, GZMA, MARCO, CREM, TNFAIP3, RRAS, UBE2C, ZNF667, LTC4S, MT1F, CCSER1, PF4, AKAP19, KRT18, CLDN5, SEPTIN11, SNRNP25, CLEC11A, DAAM1, GADD45B, PSME2, SOCS3, TENT5C, MYL6B, HES4, CCDC152, STRBP, IL17RE, HOPX, CX3CR1, CST3, CFAP119, SPINK2, RBP7, ABCC3, IRF1, CRHBP, PRSS57, MYOF, MTERF2, CLDND1, TESPA1, DRAP1, GZMM, OAS3, FKBP3, FAM111B, ACTB, PPM1N, CNRIP1, PPBP, DCTPP1, PDGFA, HSP90B1, PTPN7, NOPCHAP1, CXCL16, CTSW, MCM6, P3H2, HMGN1, CLEC2B, MAP3K7CL, CAMK4, DUSP5, G0S2, PHTF1, PLK3, CASP5, FLT3, UNC119, ASGR2, MYBL1, IL13RA1, CCT2, ADAM8, ISYNA1, FCRL2, MYH10, PFN1, IL2RG, DBN1, B3GNT7, RAP1B, CSTB, SLC39A8, PROC, CCNB1IP1, P2RX5, CTSC, FBLN2, IL2RB, RCC2, FCGR2B, GP9, SPNS3, RPS6, GBP1, TOP1MT, CYP2S1, CHMP1B, OTUD1, IFT25, PGM2L1, RPAP2, CENPM, CCDC88A, CMBL, RHOH, MSI2, SIRPG, PTP4A3, PRKCQ, NLRP7, MED12L, UBE2S, ABI2, CD27, PIM1, ATF3, HAMP, WDFY4, PAFAH1B3, DENND2D, CENPH, DNM3, CDH1, PRKACB, IL3RA, SKAP1, H1-4, PAICS, SH2D1A, HDAC9, FCRL5, SERPING1, LEF1, TLR10, PHB1, BID, NFATC2, IFIT3, S1PR5, SLFN5, TESC, HSPA5, ICAM4, RUBCN, PPM1J, ESAM, NR4A2, GLUL, S1PR3, PLD4, TMC6, AEBP1, SCN9A, MME, CHST7, FCER1A, CSF2RA, IL1RN, ZNF827, BNC2, SAMD9, SVIL, TNFRSF8, CYYR1, CD7, TMEM70, RPS4X, ITM2A, FAM162A, DCK, HOXA6, YBX1, RHOB, MS4A4A, LILRA1, CKB, FZD3, TREML1, ATP1B1, THBD, EOMES, RSAD2, ISG20, MCOLN2, NEK8, AK5, P2RY13, MTURN, CSF1R, RPL15, NRP1, ZEB1, XBP1, IFITM2, ZFP36L1, SERPINB1, PPIB, DNAJC9, IL32, TUBB6, ANXA2, EZR, GNLY, ETV3, CD6, CXXC5, SLC35E3, FCER2, SERPINA1, MYL12A, ARL4C, SLC44A2, HYCC1, CORO1B, SERPINE2, LAIR2, ARID3A, PHEX, GNG2, ZNF22, CCR1, CD160, CCDC28B, IER3, NFKBIA, TNFSF9, CD99, IGLL1, LMO2, GSN, HMOX1, LBH, GAPT, SLC2A3, SAT1, HACD1, ALDH2, RTN1, LRRC26, PDE4B, OAS1, RHEX, CTSL, PLEKHF1, SGK1, BLK, FLNB, PHGDH, BTLA, RHOBTB3, DPP4, TK1, TBC1D10C, C1orf54, RPL5, CPNE5, TOP2A, PCLAF, FCMR, EIF2AK2, TMEM176B, HLA-DOA, CAVIN2, BAALC, MT-CYB, SHTN1, ZBTB20, SCN1B, SMC3, SH3BP4, CD82, SLC20A1, PADI4, FGD2, ARAP2, QPRT, TMEM106C, CARD11, LAT, SLA2, DAB2, TFDP2, C1QC, RHOC, BTF3, ANKRD28, CXCL8, PLAUR, ABHD5, CCDC126, PPP1R14A, ARMH1, LAPTM4B, HMGA2, H2AC25, N4BP2, PTTG1, CAVIN1, RPL37A, TXNIP, ATG3, SEPTIN6, IFITM1, EBPL, PRDX1, GPR160, CD300E, ACTG1, NPTX2, MTMR11, PPA1, IER5, PCDH9, GINS2, SLC15A4, FAM117A, KLRC1, HERC5, TNNI2, EGR1, ZDHHC17, PEBP1, RNASE6, TPM1, FAM110A, SH2D2A, NR4A1, LGALS1, EGFL7, CIB2, DUSP6, MS4A6A, APEX1, SBK1, LPAR6, IRF7, GZMB, CD59, SCT, CNIH4, H1-3, PTGS2, ADGRG1, HMGB3, SLC2A5, TSEN54, RPS8, MARCKS, IL18RAP, MAN1A1, SLC2A1, DDIT3, ITGAX, RBPMS, SPON2, SELENOS, CD28, JUNB, SRSF7, PRKG2, TSPAN2, NLRP3, MYBL2, PAXX, HTR1F, LXN, IL18R1, TMIGD2, TMEM40, CD1C, GSTA4, IGSF10, HSH2D, ASIP, GCH1, ARHGAP22, PAPSS2, DDX39A, SOCS2, ERG, LAMP5, GAS6, CTTN, CTNNB1, LAG3, ODC1, CDK6, LGALS2, IER2, RPLP0, CEBPD, CST7, MAD2L1, ABHD17A, ANXA4, ACRBP, CCDC171, GZMH, COL24A1, STON2, ST3GAL5, PLPP5, CD52, CDCA7L, TMEM98, C1QBP, SLC25A3, CD74, TPD52, ADGRE2, CD14, MZB1, FUT7, HOXA10, GPBAR1, MEIS1, UGCG, TUT4, CD69, MGLL, SIGLEC1, PARP14, HLA-DMB, RASGRP1, IL18, CD34, HLA-DQB2, CD72, CD79A, PTGES3, TXK, CCL4, ADGRE5, SLC41A2, TNFRSF25, VMO1, GCSAM, CD83, EIF4A3, CRYBG1, HOXA3, DAPK2, RGS18, TCF7, EPB41L3, NT5M, CXCR4, TMPO, PRSS23, H1-10, H1-0, ANP32E, VPREB3, PBXIP1, ABI3, SERPINB9, HLA-DMA, SYTL2, AIG1, KLF2, BIRC3, VCAN, C5AR1, SIT1, EPSTI1, SWAP70, TMEM14A, MYO1E, TTC39A, ABHD15, CD163, ZEB2, TSPYL2, AR, ITGA9, NPR3, EPHA2, PAX5, ATF5, GATA2, ALOX5AP, EBF1, BIN1, TSTD1, SLC38A2, DERL3, MEST, YPEL2, SCARB2, CCDC141, C12orf57, LRRCC1, PHACTR1, IFITM3, LST1, KLRB1, VAMP5, SLC25A5, CLEC4E, SLAMF7, SEC11C, MX2, CCND2, WEE1, LDHB, PAG1, CRIP3, ID2, HEMGN, ENHO, PMEPA1, MAP7, BCL11B, PPM1K, HBEGF, ANGPT1, CKS2, CYP27A1, MLLT3, TOX2, SMC6, TIMP1, KCNK10, CCDC167, PTGDR, CD2AP, PCGF5, TOX, MYCN, LTK, RPS3A, AREG, RNASE2, MKI67, DSTN, GNG7, NDN, XAF1, AHR, GNG11, TXN, MT-ND6, GBP2, GIMAP7, CD9, SOD1, MGST1, CXCL10, RPS23, BEX3, LCN2, CD24, SERPINF1, PRKAR2B, PLBD1, SELENOP, PRKCH, TFPI, PPIF, CCND1, DRD4, ABLIM1, VEGFB, GATA1, PILRA, CCDC50, UPK3A, DNMT1, FHL1, LIPA, CCL5, ADAM28, MZT2A, BCL7A, SPINT2, CCR7, CYTIP, MX1, PRXL2A, DDAH2, PROM1, PLXNA4, OSM, MTSS1, DST, LRRC25, SINHCAF, PTMS, SPATS2L, MMRN1, NAP1L1, YPEL1, CHPF, FAM221B, HLA-DRA, ADGRE1, ZNF711, KCNK17, PTPRS, TUBB1, RGCC, MAPKAPK2, FMNL2, PNMA1, CAT, HOXA5, PLEKHG1, FCN1, RPS18, TTN, LCNL1, DNPH1, GRAMD1B, PTGER4, CBFA2T3, IRF8, FCRL1, TMEM156, TPM2, YWHAH, PMAIP1, HMGA1, IFI6, BCL2A1, MS4A1, SLC7A11, CENPK, ID3, ALCAM, GZMK, KIR3DL2, CPA3, SHD, HSP90AB1, GYPC, NAAA, ADGRG5, MTPN, MAP1A, KCNK6, CDK2AP2, LILRA5, SH2D1B, GAPDH, APOBEC3A, CHST2, AQP3, TRIB1, P2RX1, HLA-DOB, AFF3, MAP3K8, MCTP2, MAF, TRPS1, TMEM109, KLF4, IL1R2, STXBP2, CEBPB, H1-2, MIF, SYT17, KLRD1, SLFN12L, PLAAT3, CHML, DNASE1L3, CLEC10A, ASB2, PLCD1, CDKN1C, STK17A, AKR1C3, ATG101, RPL10A, PNOC, BIRC5, PPP1R17, TSPAN13, PARP1, LRRC75A, TNFRSF13B, SOD2, DIPK2A, IFIT2, ISOC2, ADA, GPR183, NPM1, EPS8, DNTT, GK5, NAPSA, IDH3A, SIDT1, PKIG, RPL3, MAFB, SLC7A5, CFP, ZBTB7A, WDR11, NME4, RNF125, CD63, GSTM5, PLVAP, DUSP2, SPARC, CEP78, EGLN3, CYB561A3, ITGB7, F2R, H2BC21, MCM5, AUTS2, SETBP1, MYOM2, TUBA4A, IL7R, ZNF521, CD5, UCP2, LYPD2
Column: Table_6.xls-Foglio1-gene
Caption: Click here for additional data file

Genes (5): CD14, PTPRC, NCAM1, CEACAM8, CD19
Column: DataSheet_1.docx-0-Marker
Caption: PBMCs were then stained for 15 min at RT with fluorophore-conjugated antibodies listed in **Table S1**  Click here for additional data file

Genes (10): FCN1, RNASE2, CD36, CD14, NCF1, LYZ, VCAN, S100A8, S100A9, S100A12
Column: DataSheet_1.docx-3-CD14_mono; DataSheet_1.docx-4-CD14_mono; DataSheet_1.docx-5-CD14_mono
Caption: PBMCs were then stained for 15 min at RT with fluorophore-conjugated antibodies listed in **Table S1**  Click here for additional data file

Genes (10): LST1, MTSS1, RHOC, AIF1, SIGLEC10, CSF1R, TCF7L2, IFITM3, SERPINA1, FCGR3A
Column: DataSheet_1.docx-3-CD16_mono; DataSheet_1.docx-4-CD16_mono; DataSheet_1.docx-5-CD16_mono
Caption: PBMCs were then stained for 15 min at RT with fluorophore-conjugated antibodies listed in **Table S1**  Click here for additional data file

Genes (15): IRF8, ID2, CD74, CLEC10A, HLA-DPA1, CD1C, HLA-DMA, FCER1A, IL3RA, HLA-DQA1, HLA-DRB1, CLEC4C, HLA-DPB1, IRF4, HLA-DQB1
Column: DataSheet_1.docx-3-DCs
Caption: PBMCs were then stained for 15 min at RT with fluorophore-conjugated antibodies listed in **Table S1**  Click here for additional data file

Genes (10): MS4A3, GATA1, CD34, HOXA9, FLT3, KIT, CYTL1, SOX4, HOXA10, GATA2
Column: DataSheet_1.docx-3-progenitors
Caption: PBMCs were then stained for 15 min at RT with fluorophore-conjugated antibodies listed in **Table S1**  Click here for additional data file

Genes (9): IL2RB, NKG7, GZMM, KLRB1, PRF1, GZMA, GNLY, CTSW, GZMH
Column: DataSheet_1.docx-3-NK_cells
Caption: PBMCs were then stained for 15 min at RT with fluorophore-conjugated antibodies listed in **Table S1**  Click here for additional data file

Genes (8): CD79A, BTK, CD24, BLK, MS4A1, CD19, FCRL2, CD22
Column: DataSheet_1.docx-3-B_cells
Caption: PBMCs were then stained for 15 min at RT with fluorophore-conjugated antibodies listed in **Table S1**  Click here for additional data file

Genes (16): CD74, ID2, HLA-DMA, FCER1A, CD1C, IRF8, HLA-DRB1, HLA-DPA1, CLEC4C, IRF4, CLEC9A, HLA-DPB1, CLEC10A, HLA-DQB1, IL3RA, HLA-DQA1
Column: DataSheet_1.docx-4-DCs; DataSheet_1.docx-5-DCs
Caption: PBMCs were then stained for 15 min at RT with fluorophore-conjugated antibodies listed in **Table S1**  Click here for additional data file

Genes (12): GZMA, NCR3, NKG7, CTSW, GZMM, KLRB1, KLRD1, PRF1, IL2RB, GZMH, GNLY, KLRF1
Column: DataSheet_1.docx-4-NK_cells; DataSheet_1.docx-5-NK_cells
Caption: PBMCs were then stained for 15 min at RT with fluorophore-conjugated antibodies listed in **Table S1**  Click here for additional data file

Genes (6): FCRL2, CD79B, MS4A1, CD79A, MZB1, CD22
Column: DataSheet_1.docx-4-B_cells; DataSheet_1.docx-5-B_cells
Caption: PBMCs were then stained for 15 min at RT with fluorophore-conjugated antibodies listed in **Table S1**  Click here for additional data file

Genes (6): GP9, GP6, GP1BA, PPBP, SELP, PF4V1
Column: DataSheet_1.docx-4-platelets; DataSheet_1.docx-5-platelets
Caption: PBMCs were then stained for 15 min at RT with fluorophore-conjugated antibodies listed in **Table S1**  Click here for additional data file

Genes (8): CD34, KIT, HOXA10, GATA2, FLT3, CYTL1, HOXA9, SOX4
Column: DataSheet_1.docx-5-progenitors
Caption: PBMCs were then stained for 15 min at RT with fluorophore-conjugated antibodies listed in **Table S1**  Click here for additional data file

Paper: PMC9576306
